Paper: PMC3164149
Source: Rummagene, which extracts columns of genes from supplementary tables. Genes are given as human symbols even where the study used another organism, and not in the table's order.

Column: ijbsv07p0992.nxml--Gene_symbol
Caption: Then qRT-PCR was performed between divergent groups, which were grouped by marbling scores. Table **3**  qRT-PCR results of 20 genes with high degrees in the networkLowC/EBPαPPARγRUNX1T1RXRACAMK2ACTNNB1ACTA1SP1MAPK14RARAC/EBPβMYOD1CAPN1CCND1NCOA6FASPRNPVDRRUNX1ADRB2
Genes (17): ACTA1, ADRB2, CAMK2A, CAPN1, CCND1, CTNNB1, FAS, MAPK14, MYOD1, NCOA6, PRNP, RARA, RUNX1, RUNX1T1, RXRA, SP1, VDR
